Source: Rummagene, which extracts columns of genes from supplementary tables. Genes are given as human symbols even where the study used another organism, and not in the table's order.

Genes (16): ACTA1 ALCAM CD14 CD34 CD44 CD9 CSPG4 ENG GFAP ITGAM NT5E PDGFRB PECAM1 PTPRC S100A4 THY1
Column: Table_1.xlsx-S_Table_1-Supplementary_Table_1_Gene_sets_for_GASC_score_stemness_score_mesenchymal-EMT_score_tumorigenic_cytokines_score_and_angiogenic_activity_score
Caption: A gene set of GASC markers ( **Table S1**)  Click here for additional data file

Genes (9): CD44 DLL3 NANOG NES NOTCH1 OLIG2 PROM1 SOX2 SOX9
Column: Table_1.xlsx-S_Table_1-Unnamed_1
Caption: A gene set of GASC markers ( **Table S1**)  Click here for additional data file

Genes (10): CDH1 CDH2 MMP2 NCOR1 PTN SNAI1 SNAI2 VIM ZEB1 ZEB2
Column: Table_1.xlsx-S_Table_1-Unnamed_2
Caption: A gene set of GASC markers ( **Table S1**)  Click here for additional data file

Genes (9): CCL3 CLEC11A CSF2 CXCL8 FGF2 IFNG IL10 IL1RN TNF
Column: Table_1.xlsx-S_Table_1-Unnamed_3
Caption: A gene set of GASC markers ( **Table S1**)  Click here for additional data file

Genes (151): ACTL6A AIMP2 ARHGEF3 AXIN2 BBC3 BHLHE40 BLTP1 CBX1 CCT5 CCT8 CENPN CFB CHEK1 CKLF CLC CLCN6 CMC2 CORO1C CPAP CST3 CTSF DCK DPP7 DYNLT1 EIF2AK1 EIF4EBP1 EIF4G1 ELOC EMC1 EMP2 ENO1 ERRFI1 EXOSC8 F10 F3 FABP5 FADS1 FADS2 FARSB FCGRT FDPS FLNC FYCO1 GATM GGH GNG11 H2AZ1 HAS2 HMGCS1 HNRNPA2B1 HNRNPAB IDI1 IFITM1 IGBP1 IL1R1 IL6ST INSIG1 ISCU ITGA6 LDB1 LMNB2 LPIN1 LSM3 LUM MAN1A1 MAPK8IP2 MAPRE1 MCM3 MCM7 MCTS1 MFGE8 MNAT1 MRPL12 MRPL37 MRPS28 MSN MVD MXI1 MYBL1 MYBL2 MYL6 NME1 NOP16 NPTN NUDT1 NUP107 NUP58 NUTF2 NYNRIN PAICS PDIA4 PFKP PFN1 PITPNC1 PKIG PLAAT4 PLAUR PLK4 PLOD2 PNN POLE2 POR PSMA7 PSMB7 PSMC3 PSMD12 PSMD2 PTMA PTS PURB RANBP1 RBM14 RFC3 RHOC RNASE4 RNASEH2A RNF138 RPLP2 RPP40 SCD SDC1 SELENBP1 SESN1 SLC16A1 SLC25A5 SLC40A1 SLPI SMS SNRPA SNRPA1 SNRPB SNRPC SNRPE SQLE SRM SRSF2 SSR3 STK17A TFPI2 TIMP2 TNFRSF12A TRA2B TUBG1 UAP1 VASH1 VDAC1 VTA1 WDHD1 ZKSCAN1 ZNF106 ZNF219
Column: Table_1.xlsx-S_Table_1-Unnamed_4
Caption: A gene set of GASC markers ( **Table S1**)  Click here for additional data file

Paper: PMC8117153
